Paper: PMC5634634
Source: Rummagene, which extracts columns of genes from supplementary tables. Genes are given as human symbols even where the study used another organism, and not in the table's order.

Column: pcbi.1005739.s009.xlsx-Sheet1-ADD2
Caption: in glioma. We therefore present the exhaustive neighborhoods of FOXO1, PBX3 and CARHSP in **S4 Table**  Candidate genes for further glioma association studies.(XLSX)  Click here for additional data file
Genes (232): AGBL4 AKAP5 AKIRIN2 ANK2 ANKRD34C AP2M1 AP4S1 ARHGAP20 ARHGEF33 ARHGEF9 ARL8B ARMC9 ARNT2 ASNS ASPHD2 ATCAY ATP5F1B ATP6V0A1 BASP1 BCL11A BEX5 BTBD9 BTRC C11orf87 C19orf12 C1orf115 C1orf216 C1orf52 C2orf80 CACNB1 CACNG3 CAMK2A CAMK4 CBLN4 CCNA1 CCNF CD8A CDCP2 CDK16 CELF4 CGREF1 CHMP3 CHST15 CLVS1 CLVS2 CNIH3 COPS4 COXFA4 CRYM CYRIA DDX24 DNAJC5 DRD1 DUSP4 ELAPOR1 ELMOD1 EPHA10 EXTL3 FAM131A FAM135B FAM234B FAM241B FAM78B FBXL2 FBXO34 FGF12 FOCAD FRMPD4 GABARAPL1 GABRA5 GDA GDAP1L1 GLT1D1 GNG3 GOT1 GPI GPR176 HEPH HIPK4 HK1 HOMER1 HS6ST2 HTR4 HTR5A HUNK IDH3B IGSF3 IL36R INPP4A KALRN KCNA3 KCNAB2 KHDRBS2 KIAA0513 KIAA1549L KIF17 KIF3B KIF9 KIFAP3 KL LHFPL4 LMO4 LMTK2 LRRC20 LRRC73 LRRTM1 LSM14B MAD2L1BP MAGEL2 MAP2K1 MAP7D2 MAPK10 MAPRE3 MARCHF11 MCHR2 MDH2 MED31 MORN3 MYCBP2 NCR3LG1 NDRG3 NEGR1 NETO2 NICN1 NKIRAS1 NKRF NMNAT2 NOMO1 NRSN2 NSF NUDCD3 OR2W3 OSBPL10 OTUD5 PAK5 PAQR9 PARM1 PCMT1 PCP4L1 PEX26 PGAP4 PHACTR1 PIM2 PITPNA PJA1 PLEKHA2 PLEKHA3 PMM1 PNMA1 PNMA2 PNMA8A PPP1R7 PPP2R5D PRMT8 PSMD7 PTPRN PTPRO RAB11FIP5 RAP1GAP2 RASGEF1A RASGRP1 RBFOX2 REEP2 RETREG2 RGMB RGS6 RIMS4 RNF19B RNF8 RNPS1 RPL7L1 SCN2B SEPTIN3 SH2D5 SHANK2 SLBP SLC25A25 SLC35D4 SLC35F3 SLC41A3 SLC4A3 SLC60A1 SLC9A7 SNRNP27 SPATS2 SPRYD3 SPTBN2 SS18L2 SSBP3 STAR STOML1 STRAP STRBP SUSD1 SUSD4 SYN2 SYNGR3 TAF4B TBC1D25 TBC1D9 TCEAL6 TENM3 THRB TMEM130 TMEM132D TMEM163 TMEM178B TMEM183A TMEM268 TOM1L1 TPRG1L TRIM32 TRMT9B TTC9 UBE2QL1 UBFD1 UNC80 UQCC1 USP5 VPS26B WDR7 YARS2 YPEL1 YPEL5 YWHAG ZDHHC23 ZFR ZFYVE9 ZMYM3 ZNF329 ZNF48 ZNRF1
